Source: Rummagene, which extracts columns of genes from supplementary tables. Genes are given as human symbols even where the study used another organism, and not in the table's order.

Genes (12): ARHGAP24, CAV1, CDKN1A, FADS1, KCNH2, KCNQ1, MYH6, NOS1AP, SCN5A, SLC12A9, SLC35F1, TBX5
Column: v1.xml-Table_4-Gene

Paper: PMC3743946
